Paper: PMC10326971
Source: Rummagene, which extracts columns of genes from supplementary tables. Genes are given as human symbols even where the study used another organism, and not in the table's order.

Column: media-2.xlsx-SuppData_Diff_ERonly-Gene_Symbol
Genes (320): ABHD12, ABHD6, ACSL3, ADAM10, ADPGK, AGPAT1, AGPAT2, AGPAT3, ALDH3A2, ALG1, ALG2, ALG5, ALG6, ALG8, ALG9, AMFR, ANKLE2, ANO10, APMAP, APOL2, ARL6IP5, ASPH, ATF6, ATL1, ATL2, ATL3, ATP13A1, ATP2A2, ATP6AP2, AUP1, B3GLCT, BCAP31, BLTP2, BNIP1, BTD, CALR, CALU, CANX, CCDC134, CCDC47, CCPG1, CDIPT, CDK5RAP3, CDKAL1, CERS2, CERS5, CHP1, CISD2, CKAP4, CLCC1, CLPTM1, CLPTM1L, CNPY2, COL4A2, COLGALT1, COMT, CRELD1, CRELD2, CRTAP, CYP20A1, CYP2S1, CYP51A1, DDOST, DDRGK1, DEGS1, DERL1, DHCR24, DHCR7, DHRS13, DHRS7, DHRS7B, DNAJB11, DNAJB12, DNAJB14, DNAJC1, DNAJC10, DNAJC3, DPM1, EBP, EDEM3, EIF2AK3, EMC1, EMC2, EMC7, EMD, EOGT, EPHX1, ERAP1, ERLEC1, ERLIN1, ERLIN2, ERMP1, ERO1A, ERP29, FADS1, FADS3, FBLN1, FDFT1, FKBP10, FKBP14, FKBP2, FKBP9, FNDC3A, FNDC3B, GANAB, GGCX, GHDC, GPAA1, GPAT4, GPX8, HACD3, HACL2, HM13, HMOX1, HMOX2, HSD17B11, HSD17B12, HSP90B1, HSPA13, HSPA5, HYOU1, IKBIP, ITGB1, ITPR1, ITPR2, ITPR3, JAGN1, KDSR, KTN1, LAMB1, LAMC1, LBR, LCLAT1, LEMD2, LGALS3BP, LMF2, LOXL2, LPCAT1, LPCAT2, LPCAT3, LPGAT1, LRPAP1, LRRC59, LSG1, LSS, MAGT1, MANF, MBOAT7, MESD, MIA3, MINPP1, MLEC, MOGS, MOSPD2, MSMO1, MTDH, MXRA7, MYDGF, NBAS, NCEH1, NCLN, NENF, NFXL1, NPTX1, NSDHL, ODR4, OS9, OSBPL8, OSTC, P3H1, P3H4, P4HA1, P4HA2, P4HB, PCYOX1, PDIA3, PDIA4, PDIA5, PDIA6, PGRMC1, PGRMC2, PIGK, PIGO, PIGS, PIGT, PIGU, PKMYT1, PLOD1, PLOD2, PLOD3, PNPLA6, POFUT1, POGLUT1, PON2, POR, PPIB, PRDX4, PREB, PRKCSH, PTDSS1, PTDSS2, PTPN1, PTPN2, PXDN, RAB18, RCN1, RCN2, RCN3, RDH11, REEP2, REEP3, REEP4, REEP5, RETREG2, RETREG3, RETSAT, RFT1, RINT1, RPN1, RPN2, RRBP1, RTN1, RTN3, RTN4, SACM1L, SCARB1, SCD, SCFD2, SDF2L1, SEC11A, SEC22B, SEC61A1, SEC61B, SEC61G, SEC62, SEC63, SEL1L, SELENOF, SERPINH1, SERPINI1, SGPL1, SIGMAR1, SIL1, SLC27A2, SLC27A4, SLC33A1, SLMAP, SOAT1, SPCS1, SPCS2, SPCS3, SPTLC1, SPTLC2, SQLE, SRP54, SRP68, SRP72, SRPRA, SRPRB, SSR1, SSR3, SSR4, ST7, STT3A, STT3B, STX18, SUMF2, SYVN1, TAP2, TBL2, TECR, TEX264, TGFB1, TGFBR1, THEM6, TMBIM6, TMCO1, TMEM109, TMEM131, TMEM205, TMEM214, TMEM245, TMEM259, TMEM33, TMEM38B, TMEM43, TMEM97, TMT1A, TMTC3, TMX1, TMX2, TMX3, TOR1A, TOR1AIP2, TOR1B, TOR3A, TRAM1, TTC13, TTC17, TXNDC12, TXNDC15, TXNDC5, TYW1, UBAC2, UBE2G2, UBE2J1, UBXN4, UFL1, UFSP2, UGGT1, USE1, VAPA, VAPB, VKORC1L1, VMA12, VMP1, VRK2, WFS1, XXYLT1, ZFYVE27

Column: media-5.xlsx-SuppData_torin_ERonly-Gene_Symbol
Genes (265): ABHD12, ABHD6, ACSL3, ADAM10, ADPGK, AGPAT1, AGPAT3, ALDH3A2, ALG1, ALG2, ALG5, ALG9, ANKLE2, ANO10, APMAP, ARL6IP1, ARL6IP5, ASPH, ATL1, ATL2, ATL3, ATP13A1, ATP2A2, ATP6AP2, AUP1, BCAP29, BCAP31, BLTP2, BNIP1, CALR, CALU, CANX, CCDC134, CCDC47, CDK5RAP3, CERS2, CHP1, CISD2, CKAP4, CLCC1, CLPTM1, CLPTM1L, CNPY2, COL4A2, COLGALT1, CRELD1, CRELD2, CRTAP, CYP20A1, CYP51A1, DAD1, DDOST, DDRGK1, DERL1, DHCR24, DHCR7, DHRS7, DHRS7B, DNAJB11, DNAJB12, DNAJC1, DNAJC10, DNAJC3, DPM1, EDEM3, EIF2AK3, EMC1, EMC2, EMC7, EMD, EPHX1, ERAP1, ERLEC1, ERLIN1, ERLIN2, ERMP1, ERP29, FADS1, FBLN1, FDFT1, FKBP10, FKBP2, FKBP9, FNDC3A, GANAB, GGCX, GPAA1, GPX8, HACL2, HM13, HMOX1, HMOX2, HSD17B11, HSD17B12, HSP90B1, HSPA13, HSPA5, HYOU1, IKBIP, ITGB1, ITPR1, ITPR2, JAGN1, KTN1, LAMB1, LAMC1, LBR, LCLAT1, LEMD2, LGALS3BP, LOXL2, LPCAT1, LRPAP1, LRRC59, LSG1, LSS, MAGT1, MANF, MBOAT7, MGST2, MIA3, MINPP1, MLEC, MOGS, MOSPD2, MTDH, MXRA7, NBAS, NCEH1, NCLN, NENF, NFXL1, NSDHL, ODR4, OS9, OSBPL8, P4HA1, P4HA2, P4HB, PCYOX1, PDIA3, PDIA4, PDIA5, PDIA6, PGRMC1, PGRMC2, PIGK, PIGO, PIGS, PIGT, PLOD1, PLOD2, PLOD3, PNPLA6, POFUT1, POGLUT1, POGLUT2, POGLUT3, PON2, POR, PPIB, PRDX4, PRKCSH, PTDSS2, PTPN1, PTPN2, PXDN, RAB18, RCN1, RCN2, RCN3, RDH11, REEP1, REEP2, REEP3, REEP4, REEP5, RETREG2, RETREG3, RETSAT, RINT1, RPN1, RPN2, RRBP1, RTN1, RTN3, RTN4, RUSF1, SACM1L, SCD, SCFD2, SDF2, SDF2L1, SEC11A, SEC22B, SEC61A1, SEC61B, SEC62, SEC63, SEL1L, SERPINH1, SERPINI1, SGPL1, SIGMAR1, SIL1, SLC27A4, SLMAP, SPCS1, SPCS2, SPCS3, SPTLC1, SPTLC2, SQLE, SRP54, SRP68, SRP72, SRPRB, SSR1, ST7, STIM1, STT3A, STT3B, STX18, SUMF2, SYVN1, TBL2, TECR, TEX264, TGFB1, TGFBR1, TMBIM6, TMEM109, TMEM131, TMEM164, TMEM214, TMEM245, TMEM259, TMEM33, TMEM43, TMEM97, TMTC3, TMX1, TMX2, TMX3, TOR1A, TOR1AIP2, TOR1B, TRAM1, TTC13, TTC17, TXNDC12, TXNDC15, TXNDC5, UBAC2, UBE2G2, UBE2J1, UBXN4, UFL1, UFSP2, UGGT1, USE1, VAPA, VAPB, WFS1, XXYLT1

Column: media-1.xlsx-ER_protein_designation-Gene_Symbol
Genes (357): ABHD12, ABHD6, ACSL3, ADAM10, ADPGK, AGPAT1, AGPAT2, AGPAT3, ALDH3A2, ALG1, ALG2, ALG5, ALG6, ALG8, ALG9, AMFR, ANKLE2, ANO10, APMAP, APOL2, ARL6IP1, ARL6IP5, ASPH, ATF6, ATL1, ATL2, ATL3, ATP13A1, ATP2A2, ATP6AP2, AUP1, B3GLCT, BCAP29, BCAP31, BLTP2, BNIP1, BRI3BP, BTD, CALR, CALU, CANX, CCDC134, CCDC47, CCPG1, CDIPT, CDK5RAP3, CDKAL1, CEPT1, CERS2, CERS5, CHP1, CISD2, CKAP4, CLCC1, CLPTM1, CLPTM1L, CNPY2, CNPY4, COL4A2, COLGALT1, COMT, CRELD1, CRELD2, CRTAP, CYP20A1, CYP2S1, CYP51A1, DAD1, DDOST, DDRGK1, DEGS1, DERL1, DHCR24, DHCR7, DHRS13, DHRS7, DHRS7B, DHRSX, DNAJB11, DNAJB12, DNAJB14, DNAJC1, DNAJC10, DNAJC3, DNAJC5, DPM1, EBP, EDEM3, EIF2AK3, ELOVL1, ELOVL5, EMC1, EMC10, EMC2, EMC3, EMC4, EMC6, EMC7, EMC8, EMC9, EMD, ENDOD1, EOGT, EPHX1, ERAP1, ERLEC1, ERLIN1, ERLIN2, ERMP1, ERO1A, ERP29, FADS1, FADS3, FBLN1, FDFT1, FKBP10, FKBP14, FKBP2, FKBP9, FNDC3A, FNDC3B, G6PC3, GANAB, GGCX, GHDC, GPAA1, GPAT4, GPX8, GRAMD2B, HACD2, HACD3, HACL2, HM13, HMOX1, HMOX2, HSD17B11, HSD17B12, HSP90B1, HSPA13, HSPA5, HYOU1, IKBIP, ITGB1, ITPR1, ITPR2, ITPR3, JAGN1, KDSR, KTN1, LAMB1, LAMC1, LBR, LCLAT1, LEMD2, LGALS3BP, LMF2, LOXL2, LPCAT1, LPCAT2, LPCAT3, LPGAT1, LRPAP1, LRRC59, LSG1, LSS, MAGT1, MANF, MBOAT7, MESD, MGST2, MIA3, MINPP1, MLEC, MMGT1, MOGS, MOSPD2, MSMO1, MTDH, MXRA7, MYDGF, NBAS, NCEH1, NCLN, NENF, NFXL1, NPTX1, NSDHL, ODR4, OS9, OSBPL3, OSBPL8, OSTC, P3H1, P3H4, P4HA1, P4HA2, P4HB, PCYOX1, PDIA3, PDIA4, PDIA5, PDIA6, PGRMC1, PGRMC2, PIGK, PIGO, PIGS, PIGT, PIGU, PKMYT1, PLOD1, PLOD2, PLOD3, PNPLA6, POFUT1, POGLUT1, POGLUT2, POGLUT3, PON2, POR, PPIB, PRDX4, PREB, PRKCSH, PTDSS1, PTDSS2, PTPN1, PTPN2, PXDN, RAB18, RCE1, RCN1, RCN2, RCN3, RDH11, REEP1, REEP2, REEP3, REEP4, REEP5, REEP6, RETREG1, RETREG2, RETREG3, RETSAT, RFT1, RINT1, RPN1, RPN2, RRBP1, RTN1, RTN2, RTN3, RTN4, RUSF1, SACM1L, SCARB1, SCD, SCFD2, SDF2, SDF2L1, SEC11A, SEC22B, SEC61A1, SEC61B, SEC61G, SEC62, SEC63, SEL1L, SELENOF, SERPINH1, SERPINI1, SGPL1, SIGMAR1, SIL1, SLC27A2, SLC27A4, SLC33A1, SLC67A1, SLMAP, SOAT1, SPCS1, SPCS2, SPCS3, SPTLC1, SPTLC2, SQLE, SRP54, SRP68, SRP72, SRPRA, SRPRB, SSR1, SSR3, SSR4, ST7, STIM1, STT3A, STT3B, STX18, SUMF2, SYVN1, TAP2, TBL2, TECR, TEX264, TGFB1, TGFBR1, THEM6, TMBIM6, TMCO1, TMEM109, TMEM131, TMEM164, TMEM205, TMEM214, TMEM245, TMEM259, TMEM33, TMEM38B, TMEM43, TMEM97, TMT1A, TMTC3, TMX1, TMX2, TMX3, TOR1A, TOR1AIP2, TOR1B, TOR2A, TOR3A, TRAM1, TTC13, TTC17, TXNDC12, TXNDC15, TXNDC5, TYW1, UBAC2, UBE2G2, UBE2J1, UBXN4, UFL1, UFSP2, UGGT1, UGT8, USE1, VAPA, VAPB, VKORC1L1, VMA12, VMP1, VRK2, WFS1, XXYLT1, ZFYVE27

Column: media-6.xlsx-SuppData_TEXCCPG1_ERonly-Gene_Symbol
Genes (238): ABHD12, ABHD6, ACSL3, ADAM10, ADPGK, AGPAT1, ALDH3A2, ALG1, ALG2, ALG5, AMFR, ANKLE2, APMAP, ARL6IP5, ASPH, ATL1, ATL2, ATL3, ATP13A1, ATP2A2, ATP6AP2, AUP1, BCAP29, BCAP31, BLTP2, BNIP1, CALR, CALU, CANX, CCDC134, CCDC47, CDIPT, CDK5RAP3, CDKAL1, CISD2, CKAP4, CLCC1, CLPTM1, CLPTM1L, CNPY2, COLGALT1, CRELD1, CRTAP, CYP51A1, DAD1, DDOST, DDRGK1, DHCR24, DHCR7, DHRS7, DHRS7B, DNAJB11, DNAJB12, DNAJC10, DNAJC3, DPM1, EDEM3, EIF2AK3, EMC1, EMC2, EMC7, EMD, EPHX1, ERAP1, ERLEC1, ERLIN1, ERLIN2, ERP29, FADS1, FBLN1, FDFT1, FKBP10, FKBP14, FKBP2, FKBP9, FNDC3A, GANAB, GPAA1, GPX8, HACL2, HM13, HMOX1, HMOX2, HSD17B11, HSD17B12, HSP90B1, HSPA13, HSPA5, HYOU1, ITGB1, ITPR2, KTN1, LAMB1, LAMC1, LBR, LCLAT1, LEMD2, LGALS3BP, LMF2, LOXL2, LPCAT1, LPGAT1, LRPAP1, LRRC59, LSG1, LSS, MAGT1, MANF, MBOAT7, MIA3, MINPP1, MLEC, MOGS, MOSPD2, MSMO1, MTDH, MXRA7, NBAS, NCLN, NENF, NFXL1, NSDHL, ODR4, OS9, OSBPL8, P4HA1, P4HA2, P4HB, PCYOX1, PDIA3, PDIA4, PDIA5, PDIA6, PGRMC1, PGRMC2, PIGK, PIGS, PIGT, PLOD1, PLOD2, PLOD3, PNPLA6, POFUT1, POGLUT1, POGLUT2, POGLUT3, PON2, POR, PPIB, PRDX4, PREB, PRKCSH, PTPN1, RAB18, RCN1, RCN2, RDH11, REEP1, REEP2, REEP3, REEP5, REEP6, RETREG3, RPN1, RPN2, RRBP1, RTN1, RTN3, RTN4, RUSF1, SACM1L, SCD, SDF2, SEC11A, SEC22B, SEC61A1, SEC61B, SEC63, SEL1L, SERPINH1, SERPINI1, SGPL1, SLC27A4, SLC33A1, SLMAP, SPCS2, SPCS3, SPTLC2, SQLE, SRP54, SRP68, SRP72, SRPRB, SSR1, SSR3, SSR4, ST7, STIM1, STT3A, STT3B, STX18, SYVN1, TBL2, TECR, TGFB1, TMEM109, TMEM131, TMEM205, TMEM214, TMEM245, TMEM33, TMEM43, TMEM97, TMX1, TMX2, TMX3, TOR1A, TOR1AIP2, TOR2A, TRAM1, TTC13, TTC17, TXNDC12, TXNDC5, TYW1, UBAC2, UBE2J1, UBXN4, UFL1, UFSP2, UGGT1, USE1, VAPA, VAPB, VMP1, WFS1, XXYLT1, ZFYVE27

Column: media-4.xlsx-ExperimentalDesign-Unnamed_2
Genes (6): ATG12, CCPG1, RETREG1, RETREG2, RETREG3, TEX264

Column: media-4.xlsx-SuppData_singlesKO_ERonly-Gene_Symbol
Genes (269): ABHD12, ABHD6, ACSL3, ADAM10, ADPGK, AGPAT1, AGPAT3, ALDH3A2, ALG2, ALG5, ALG9, AMFR, ANKLE2, ANO10, APMAP, ARL6IP5, ASPH, ATL1, ATL2, ATL3, ATP13A1, ATP2A2, ATP6AP2, AUP1, BCAP29, BCAP31, BLTP2, BNIP1, CALR, CALU, CANX, CCDC134, CCDC47, CDIPT, CDK5RAP3, CDKAL1, CHP1, CISD2, CKAP4, CLCC1, CLPTM1, CLPTM1L, CNPY2, CNPY4, COL4A2, COLGALT1, CRELD1, CRELD2, CRTAP, CYP20A1, CYP51A1, DAD1, DDOST, DDRGK1, DERL1, DHCR24, DHCR7, DHRS13, DHRS7, DHRS7B, DNAJB11, DNAJB14, DNAJC1, DNAJC10, DNAJC3, DPM1, EDEM3, EIF2AK3, EMC1, EMC2, EMC7, EMD, EOGT, EPHX1, ERAP1, ERLEC1, ERLIN1, ERLIN2, ERMP1, ERP29, FADS1, FBLN1, FDFT1, FKBP10, FKBP2, FKBP9, FNDC3A, GANAB, GPAA1, GPX8, HACL2, HM13, HMOX1, HMOX2, HSD17B11, HSD17B12, HSP90B1, HSPA13, HSPA5, HYOU1, IKBIP, ITGB1, ITPR1, ITPR2, KDSR, KTN1, LAMB1, LAMC1, LBR, LCLAT1, LEMD2, LGALS3BP, LMF2, LOXL2, LPCAT1, LPCAT3, LPGAT1, LRPAP1, LRRC59, LSG1, LSS, MAGT1, MANF, MBOAT7, MIA3, MINPP1, MLEC, MOGS, MOSPD2, MTDH, MXRA7, NBAS, NCEH1, NCLN, NENF, NFXL1, NSDHL, ODR4, OS9, OSBPL8, P4HA1, P4HA2, P4HB, PCYOX1, PDIA3, PDIA4, PDIA5, PDIA6, PGRMC1, PGRMC2, PIGK, PIGS, PIGT, PIGU, PLOD1, PLOD2, PLOD3, PNPLA6, POFUT1, POGLUT1, POGLUT2, POGLUT3, PON2, POR, PPIB, PRDX4, PREB, PRKCSH, PTDSS1, PTDSS2, PTPN1, PTPN2, PXDN, RAB18, RCN1, RCN2, RDH11, REEP1, REEP2, REEP4, REEP5, REEP6, RETREG2, RETREG3, RETSAT, RINT1, RPN1, RPN2, RRBP1, RTN1, RTN3, RTN4, RUSF1, SACM1L, SCARB1, SCD, SDF2, SDF2L1, SEC11A, SEC22B, SEC61A1, SEC62, SEC63, SEL1L, SERPINH1, SERPINI1, SGPL1, SIGMAR1, SLC27A4, SLC33A1, SLMAP, SPCS1, SPCS2, SPCS3, SPTLC1, SPTLC2, SQLE, SRP54, SRP68, SRP72, SRPRB, SSR1, SSR3, SSR4, ST7, STIM1, STT3A, STT3B, STX18, SUMF2, SYVN1, TBL2, TECR, TGFB1, TGFBR1, THEM6, TMBIM6, TMCO1, TMEM131, TMEM214, TMEM245, TMEM33, TMEM43, TMEM97, TMT1A, TMTC3, TMX1, TMX2, TMX3, TOR1A, TOR1AIP2, TOR3A, TTC13, TTC17, TXNDC12, TXNDC5, UBAC2, UBE2G2, UBE2J1, UBXN4, UFL1, UFSP2, UGGT1, USE1, VAPA, VAPB, WFS1, XXYLT1, ZFYVE27

Column: media-3.xlsx-SuppData_accumKO_ERonly-Gene_Symbol
Genes (266): ABHD12, ABHD6, ACSL3, ADAM10, ADPGK, AGPAT1, ALDH3A2, ALG1, ALG2, ALG5, ALG9, AMFR, ANKLE2, ANO10, APMAP, ARL6IP5, ASPH, ATF6, ATL1, ATL2, ATP13A1, ATP2A2, ATP6AP2, AUP1, BCAP29, BCAP31, BLTP2, BNIP1, BRI3BP, CALR, CALU, CANX, CCDC134, CCDC47, CDK5RAP3, CDKAL1, CERS2, CHP1, CISD2, CKAP4, CLCC1, CLPTM1, CLPTM1L, CNPY2, COL4A2, COLGALT1, CRELD1, CRELD2, CRTAP, CYP20A1, CYP51A1, DAD1, DDOST, DDRGK1, DERL1, DHCR7, DHRS7, DHRS7B, DNAJB11, DNAJB12, DNAJB14, DNAJC10, DNAJC3, DPM1, EDEM3, EIF2AK3, EMC1, EMC2, EMC7, EMD, EPHX1, ERAP1, ERLEC1, ERLIN1, ERLIN2, ERMP1, ERP29, FADS1, FBLN1, FDFT1, FKBP10, FKBP9, FNDC3A, GANAB, GPAA1, GPX8, HACL2, HM13, HMOX1, HMOX2, HSD17B11, HSD17B12, HSP90B1, HSPA13, HSPA5, HYOU1, IKBIP, ITGB1, ITPR1, ITPR2, JAGN1, KDSR, KTN1, LAMB1, LAMC1, LBR, LCLAT1, LEMD2, LGALS3BP, LMF2, LOXL2, LPCAT1, LPCAT3, LPGAT1, LRPAP1, LRRC59, LSG1, LSS, MANF, MBOAT7, MIA3, MINPP1, MLEC, MOGS, MOSPD2, MTDH, MXRA7, NBAS, NCEH1, NCLN, NENF, NFXL1, NSDHL, ODR4, OS9, OSBPL8, P4HA1, P4HA2, P4HB, PCYOX1, PDIA3, PDIA4, PDIA5, PDIA6, PGRMC1, PGRMC2, PIGK, PIGS, PIGT, PKMYT1, PLOD1, PLOD2, PLOD3, PNPLA6, POFUT1, POGLUT1, POGLUT2, POGLUT3, PON2, POR, PPIB, PRDX4, PREB, PRKCSH, PTDSS2, PTPN1, PTPN2, PXDN, RAB18, RCN1, RCN2, RCN3, RDH11, REEP1, REEP3, REEP4, REEP5, RETREG2, RETSAT, RINT1, RPN1, RPN2, RRBP1, RTN1, RTN3, RTN4, RUSF1, SACM1L, SCARB1, SCD, SCFD2, SDF2, SDF2L1, SEC11A, SEC22B, SEC61A1, SEC62, SEC63, SEL1L, SERPINH1, SERPINI1, SGPL1, SIL1, SLC27A4, SLMAP, SOAT1, SPCS1, SPCS2, SPCS3, SPTLC1, SPTLC2, SQLE, SRP54, SRP68, SRP72, SRPRB, SSR1, SSR3, SSR4, ST7, STT3A, STT3B, STX18, SYVN1, TBL2, TECR, TEX264, TGFB1, TGFBR1, TMBIM6, TMEM109, TMEM131, TMEM164, TMEM205, TMEM214, TMEM245, TMEM33, TMEM43, TMEM97, TMTC3, TMX1, TMX3, TOR1A, TOR1AIP2, TOR1B, TOR2A, TRAM1, TTC13, TTC17, TXNDC12, TXNDC15, TXNDC5, UBAC2, UBE2G2, UBE2J1, UBXN4, UFL1, UFSP2, UGGT1, USE1, VAPA, VAPB, VMP1, WFS1, XXYLT1, ZFYVE27
